Source: Rummagene, which extracts columns of genes from supplementary tables. Genes are given as human symbols even where the study used another organism, and not in the table's order.

Genes (12): PRKAG1, GNAO1, ICAM1, ADRA2A, APOE, RARB, ADORA1, ACACB, MCPH1, CHRNA7, SLC6A4, PIK3CA
Column: v1.xml-Table_2-Symbol

Paper: PMC2921920
